Paper: PMC10970410
Gene lists read by software from the paper's tables and supplementary files (Rummagene). Names were converted to human gene symbols, whatever the organism studied; row order is not kept.

Column: ijms-25-03353.nxml-Table_2-Gene_Symbol
Genes (20): RAPGEFL1, LCP1, NAV3, TIPE3, OLFML2A, CLIC5, SAA1, GDA, GBP2, SPRR4, SPINK6, HAS2, STC1, RGS4, KDELR2, LAMP3, DSG1, RARRES1, ADAMTS1, CD274

Column: ijms-25-03353.nxml-Table_5-Gene_Symbol
Genes (20): MELTF, GLDC, CPVL, H2BC10, ATP13A4, TRIP13, SKA3, SKA1, H2BC9, SACK1D, H2BC15, CDC20, VTCN1, H2BC14, MAPK4, FKBP5, AURKA, H2BC6, H2BC7, MCM10
